Paper: PMC8196183
Source: Rummagene, which extracts columns of genes from supplementary tables. Genes are given as human symbols even where the study used another organism, and not in the table's order.

Column: 41598_2021_91661_MOESM3_ESM.xlsx-Datafile_3-Gene_name_GeneCards
Caption: validation of the model, we performed a new proteomic analysis with pooled platelets from **3**  Supplementary Information 3. Datafile 3. Validation proteome and newly identified proteins
Genes (991): FCGR2C, JMY, HAUS5, CCDC28B, MGRN1, FABP1, CNRIP1, FCHSD1, POTEJ, GUF1, SAAL1, OAF, MRPL43, TRA2B, MAPK12, MED18, DHCR24, SPRY3, CHML, DSG1, PMM1, SH2B1, TPST1, GDPGP1, GYPA, MTRR, TAGLN3, VWA8, TYW5, SNX14, PCBD1, TGM2, COMP, DGAT1, FMNL3, YPEL5, GPAA1, TAMM41, CSGALNACT2, CAPG, AGPAT4, HPS6, RPL10, SNRPE, MAP7, TCIRG1, MMRN2, HCFC1, TBC1D2B, GPC5, AMOT, ACOT11, WRAP73, NANP, KRT6A, SUOX, DCPS, LIAS, ELP2, SMIM20, RPL17, DDX20, PARVA, GET1, PLCL2, ARL13B, B4GALT7, ARG2, SHKBP1, RPL5, DCAF6, SAE1, GPR107, GSTT2B, SFXN4, C2orf69, PELI2, GPT2, KLHL13, MYO19, DST, SMNDC1, CCDC18, CALM2, DSC1, STARD3, IFT172, RCN3, METAP1D, MAPDA, KYAT1, AKR1C3, SUGP1, CLPX, NUDT4, NIPA1, JAM2, RPS8, LOC102724197, RPL27, RAC3, PPP2R1B, NBR1, SGF29, RPL24, CASP12, HOMER1, AMACR, NME6, DHX38, AARSD1, METTL15, RASSF1, DENND2D, CDC34, LMNB2, MYO5C, LMTK2, HRC, METTL13, KCTD6, SPTBN4, HDAC8, ZDHHC6, CCAR2, PSPH, SETD9, DBR1, PRKCI, FASTKD1, IGFBP7, AP3M2, ZAP70, DNAJC25, KRT83, POMK, LNX2, MEGF9, HMGCS1, RPL7, HMGB1, TRMT112, ARL5B, DDX18, KLHL22, VARS2, NOTCH1, SCLY, FRK, KDM1A, MVB12A, COPZ2, LUC7L2, RFC4, PRPF39, EPSTI1, RBBP6, TMEM70, FBXL4, TGM1, SLC9A6, FITM2, ENTPD6, TMBIM6, USP32, WDR45B, ELAPOR2, ZNF207, HBM, MRPL32, ADCK1, SLC39A10, NACC1, DHX57, TIMM23, CDHR1, TMEM106B, LRRC75A, FBXO9, KYNU, KRT77, FBXW5, VAV2, CD247, NCDN, LOC102724023, NUP85, THBS4, MAIP1, RPS25, CTDSP2, IRF9, AMFR, PARP1, RGP1, ZMIZ1, FGGY, FAT4, ANAPC5, MAT1A, ARG1, RBBP4, MYO1D, PROZ, DCN, LYRM7, IFIT1, SPATA20, TTC19, SMPDL3B, PGGHG, DAPK1, MIPEP, YME1L1, RC3H1, HAUS8, PRPF40A, SEPTIN10, KIF16B, FBN1, HP1BP3, SRSF3, XPNPEP3, WDR24, RNFT1, TNFSF13, C6orf136, THG1L, TMX2, MTHFD2L, SMAD5, NISCH, LEMD3, PTAR1, RSL1D1, COQ8A, NEFL, NUP98, GAB1, DGKI, MRPS9, NBEAL1, HNRNPUL1, LONP2, RAB29, PKD1, IREB2, AKAP9, ELAC1, KLHL42, DHX15, IFT20, BUB3, HSCB, OXNAD1, RCC1, EXOSC7, HAX1, HNRNPU, PTPRD, HKDC1, TRIM28, CELF1, NPRL3, SLC35E2B, RIGI, ADIPOQ, FUS, SEC14L1, XRN2, NTAN1, NUP43, SETDB1, ITGAM, KCTD20, SAFB, RIDA, PTPN9, NUP160, LYRM4, GSTCD, TRMU, ILF3, ANP32E, FDX2, TGM3, CDK6, PSMG3, SLC25A32, NUP133, PSMG4, MRPS15, AKR1C2, MFNG, C3orf38, C16orf86, IGF2, MACROH2A2, PSME3IP1, SELL, GTPBP3, SPTBN2, PPIC, STX10, PKLR, IGF2R, BCKDHB, NFKBIE, RPL26, CD14, ZDHHC17, EIF1AX, IFT56, PRPF19, RPA2, HLA-DRA, PPIE, CACUL1, FZD6, RWDD4, NCAPH, NFXL1, MAP3K3, SUMO1, CA3, SLC6A2, CLIC5, PIGS, ACTA1, SAMD9L, PRMT9, YTHDF1, FAS, PIP5K1A, CINP, KIF3B, YTHDF2, RAB39B, LPIN3, TBC1D7, CASP10, VGLL4, QPRT, LTK, ITPKA, OSGEPL1, HMBS, RBM4, H2AC25, PPP1R9A, CYP2S1, GGA2, CPEB2, NUP37, ARPIN, MUL1, FUT1, FARP1, KRT19, TOP1, RPL18A, MCMBP, MTRF1L, BCAR1, RPL35, GZMA, HEATR6, TPRN, GOLM1, HPS3, LRP8, DNAAF5, PSME3, NUCLEOLIN, MKRN1, ELP6, CLGN, PYCR3, KBTBD2, QTRT1, ACCS, PEX7, TDRD3, NUP155, AP5M1, PICK1, PRPF8, RHOQ, CTH, MAPK7, IFNGR1, SNX21, TRAPPC2, SPPL2B, SART1, MTX3, FEN1, ADD2, JMJD7, NOMO2, MANSC1, RPS23, UMAD1, THBS2, LRRC20, TMEM160, EFCAB14, SDCCAG8, ZDHHC2, IMPDH1, RBMX, KRT78, NUP210, CETN3, NOSIP, SMUG1, POMGNT1, EXOSC8, MKLN1, ATPAF2, PER3, TDP2, CKAP4, FNDC3A, PRXL2C, ICA1, KRT74, MTPAP, PBXIP1, SMARCE1, CROT, USP12, MITF, HBG2, LRRK1, MRPS14, AKAP1, FBXL18, LCK, ROGDI, CEMIP, CNKSR3, RPS24, DDX5, RBM39, MRPL28, RAB23, PIGA, SH3BP2, PLEKHA2, RBM38, TIMM10B, CDAN1, RRP12, MERTK, POFUT2, VRK2, ICAM1, CALCOCO2, ENTPD5, PDE6D, ARSB, ELP5, PUF60, GBP7, PCNA, POLR2E, SNRNP70, RPL7A, MYL3, RPL4, GPAM, GFOD2, THBD, TNKS2, PAFAH2, ADCK5, RECQL, DTD2, HNRNPLL, SLF1, PLEKHA1, AKAP7, NUP205, RSPRY1, DAPK3, PTPRK, ORAI3, HGFAC, SNW1, PISD, EXOSC6, RPL22, FBXO30, IFT74, GCNT4, KTI12, ZFYVE16, POLG, NEU1, ATP7B, USP30, DDX27, PGAM4, TTC13, LIPH, NIPSNAP3B, PTPRS, AP5B1, FNBP1, FAM221A, PPM1H, PKP1, SMPD2, DNAL1, SLC25A22, SZT2, NT5M, F9, RPL9, TTC39C, DPH2, ILKAP, SRP54, MPHOSPH10, SARNP, ICMT, PFKFB4, HLA-DRB1, DVL3, SMYD5, CIP2A, CPNE5, HELB, XPO6, YIPF1, NDUFAF3, MRPS2, TRHDE, IPO8, YIPF3, HDAC1, SUB1, CEP135, COQ5, MAGI2, IDUA, HAUS4, THEMIS2, LRRC37A, SLC12A7, CES1, MAPK10, EIF2AK3, XXYLT1, RPL8, NLRC3, ACAP3, CD300A, UPRT, KRT31, FGL2, EXD2, NCBP1, FTL, SFT2D1, PCDH9, CTHRC1, TMEM223, WWP1, PPTC7, ANAPC10, DPCD, RCBTB1, DDX39B, JOSD2, LRPAP1, FAM78A, ERCC6L, TIMMDC1, MRPS7, PEX6, TYROBP, SERGEF, IFT88, FERMT1, AGO3, ARHGAP30, OMA1, POLG2, MYL2, PXN, CDC42BPG, SNU13, GCNT1, SRPK2, AFG2B, DENND1C, CAPN15, CAP2, CLN8, ADGRF5, KRT18, SELENOS, RPRD1B, PCNT, TERF2IP, CFAP36, NAPEPLD, SNPH, ELP4, MX2, FAM114A1, HBZ, DGUOK, SLC39A11, RCC1L, EFEMP2, DDX39A, PSAT1, LPCAT4, IVNS1ABP, PRKDC, CYTH3, PRF1, RPL14, SNRPD3, FBL, SFXN5, TMEM219, NIBAN2, COQ10B, TUBGCP5, H3-3A, TPRG1L, PRCP, GLDC, SLC25A19, TSPYL1, IL1RAP, EFTUD2, NASP, DENND10, NSUN2, MXRA7, ALDH2, PGAP4, MTHFD2, POMGNT2, MRPS34, HMGB2, SLC25A51, PLEKHJ1, H2BC21, MRPL53, PYCR1, CHST14, ASF1A, SLC7A6, CACHD1, ATP8B4, NUBPL, AP5S1, TANGO6, DERL2, ACTC1, NOTCH2, KDM3B, EXTL2, PSMG2, TNFAIP1, SF3A3, KLHL5, UGGT2, PHTF2, UNC45B, HAAO, CWF19L1, UBE2E2, PPM1G, TMOD1, RBM12, CNOT4, RPAP1, COQ6, CNOT7, IRAK2, SUPT16H, TCEAL3, NXN, GABPA, HAUS3, TTF2, FASTKD2, MTA2, MRPL27, WDR47, KIF5C, CUL7, RNF114, TTPAL, HERC2, MED1, IFIT3, GNPTG, BRAT1, MSTO1, LENG9, LOX, TBC1D22B, LRRC1, HK2, NPM1, COQ3, HAUS1, KDM8, PSPC1, SLC25A4, DDX21, FTO, TBC1D9, IGF2BP1, NBEA, ADAR, ACTR3B, RABEPK, F10, APOBEC3F, ST3GAL4, NAA20, PIK3R2, GRTP1, CKB, SEPTIN1, NDUFAF7, KNTC1, KHSRP, SRRT, MEIS1, BMPR2, RNASEH2C, CEL, SERPINA10, CCSER1, CERS4, ABCA5, CNDP1, GPC3, ITFG2, RMND1, PHYHD1, TXNIP, AGRN, STARD7, RABAC1, PJA2, CRTAC1, DHX30, MOCS3, RAB43, SFPQ, ATP1A2, TLR2, DDX42, IGFBP4, PPP4C, GABARAP, C14orf119, UBXN2A, EARS2, IPO13, DKK1, MRPL47, C1GALT1C1, PRKG2, PPP1R12B, NSMAF, PC, DNAJC14, SPATA2, SMG5, ANAPC2, EPPK1, H2AZ2, BTAF1, FBXO40, RPL18, COX15, MAP1LC3B, AP1M2, IGLL5, SLC29A3, RBKS, ALYREF, ST6GAL2, LMNB1, TMEM168, NDUFAF6, NEURL2, PGS1, LIPT2, UBA2, NCAPD2, GBP1, NAA35, CBX1, MACC1, MCAT, XPO5, MRS2, TYW1, SMG6, TNKS, ILF2, ANKRD52, TCAF2, CFAP418, FBXO3, NMRAL1, H6PD, RPL13, ABCB8, RPL23A, PHGDH, LTBP3, LPXN, PXMP2, MMP11, PEX5, UBOX5, CREG1, UEVLD, GHITM, MED20, MACROH2A1, APH1A, PYCR2, FKBP9, CAMK1D, SEH1L, MYH7, PLEKHM2, SLC67A1, ST7, ST3GAL3, MAP3K6, NAT14, DNAJB14, PIR, KLHL6, JUP, AK4, BPI, TEFM, LRRC14, KBTBD8, ANOS1, SRP72, NT5DC3, MACO1, DSE, AGMAT, MYO1E, VMP1, F11, SLC7A8, MRPL23, NCOA2, CYB5D2, MYH3, SLC35A4, ASH2L, KRT17, CCDC28A, GALNT12, TMEM143, NCF4, RIC8B, RPL30, SLC41A3, SUPT5H, MBOAT1, MCM6, NSUN6, DIP2A, MOSPD3, VASN, BTN2A1, KHDRBS1, FKBP10, RAB28, SORBS1, FAM184B, DCBLD2, DIS3L, PHTF1, RPL23, TRIP12, WDR6, RHD, XYLB, BMP1, CASP14, OLFM3, RPL11, ALDH1L2, RPS14, AZI2, TPR, EPCAM, API5, MITD1, MELTF, IFRD1, CYBA, AP5Z1, MRPS10, SNX13, SAFB2, SRPK1, PPP1R2B, MGME1, CPTP, PIGT, MOCS2, POTEI, ASDURF, DUSP12, KCNA5, USP13, SMC1A, ARHGAP26, SWAP70, CLSTN3, TSLIG3B, CHPF, PPM1M, SMARCA4, ILRUN, PPP1R8, EXOSC9, SF3B1, POLDIP2, UBE2Q2, CEP104, ERAP2, SNRPA1, H2AC20, NUP107, RPL3, SNRPD1, TMEM260, RPA1, DDAH1, MRPS30, CRPPA, SET, CYP51A1, ATF7IP, RABL2B, IRF5, PDE4DIP, H2BC18, FAM120C, CIAO3, STX3, RPL6, TMEM131L, ADGRE2, PRKD3, TFB1M, PANK3, OGDHL, DHRS2, SEC11C, SELENON, LRP10, ACACB, RNF139, TAX1BP1, TMTC3, ELP3, PASK, TFCP2, CDC5L, SAMHD1, ALG13, ACAD10, MAPK6, HK3, PRMT2IP

Column: 41598_2021_91661_MOESM4_ESM.xlsx-Datafile_4-Human_Ensemble
Caption: the platelet proteome, with relevant transcript levels (node size, log2fpkm). Names are listed of **4**  Supplementary Information 4. Datafile 4. Nodes of protein interaction network of T&H
Genes (266): APP, RAP1B, SLC4A1, GPX3, PNPLA8, CD36, DOK1, NOS2, P2RY1, RHOG, GJA4, PTGS1, PLA2G4A, PF4, LAT, GRIA1, PRDX2, ITGB3, PPIF, VTN, FYB1, CTTN, CDC42, P2RX7, SLAMF1, VAV1, DOK2, GDF15, MBL2, MAPK8, ITGA2, SYK, VAMP8, PLG, RASA3, GP1BB, PTGIR, GP1BA, MAP3K5, AGTR1, PTGER3, F2RL3, UBASH3A, HCLS1, TLN1, LRP8, BLOC1S6, PIK3R1, PIK3CB, PRKCB, APOE, VIM, CLEC1B, F5, GNA12, TBXA2R, KLF2, CBLB, PLCG2, TFPI, GP6, PROS1, ADRA2A, NFE2, STIM1, ATE1, HRG, KNG1, DUSP3, VAV3, HPS6, ENTPD1, NR1H2, F11R, F9, YWHAZ, KLKB1, SH2B3, HMGB1, ELANE, CTSG, ITGB2, LCP2, AKT1, MPL, SRGN, MMP9, CYBB, TPH1, CD40LG, PPP1CC, SNAP29, PTPN6, GNAZ, PROC, BTK, PDPK1, ROCK1, HMOX1, SERPINE2, ILK, ARRB1, PDE3A, RASGRP2, ICAM1, SERPINA10, PLCB2, ADAMTS13, PDLIM7, RGS10, PTPN1, MMP10, SVIL, GNAQ, PIP5K1B, TLR4, GRIP1, IP6K1, SLC2A1, FCGR2A, FLNA, KCNIP3, PRKCD, CD40, APLP2, JAK2, FCER1G, SMPD1, PDIA3, PPP3CA, MFAP2, ABCC4, SELPLG, RAC1, STX8, F12, PIK3C3, PLD1, LNPEP, KL, ITGA6, GPX4, PTK2B, PLCB3, S100A9, ITGB1, MINK1, SH2D1A, OPHN1, TAC1, SELP, PROCR, THBS1, LDLR, RIPK3, BMAL1, HPS4, MAPK14, HABP2, LIMK1, AKT2, GLP1R, GATA1, PTX3, STAT5B, C3, STAT5A, MYH9, THBD, FERMT3, SLC2A3, LEP, PDIA6, EPHB2, CXCR6, PRCP, LAIR1, PTPRJ, GSK3B, GUCY1B1, VPS33B, DICER1, GRB2, C1GALT1C1, PPIA, F8, ADIPOQ, NR3C2, SLA, MIF, PIK3CA, RANBP10, STAT3, PPP1R9B, F2, PODXL, P2RY12, PDLIM1, SEMA4D, MASP1, SGK1, LEPR, WDR1, SERPINE1, ESAM, ROBO1, PRKCE, UBASH3B, F11, F2RL2, STXBP5, ARHGEF10, CEACAM1, GNA13, INPP5D, AKT3, ANO6, PROZ, SERPINC1, KCNN4, BAMBI, TYRO3, AP3B1, NLRP3, PIP5K1C, PDIA4, ATP2A3, TYMP, CAPN1, SPHK1, PRKCA, GPX1, TGFBI, PTGES, GRIK2, BDKRB2, CNN2, SERPIND1, CD151, ATG7, SLA2, AXL, PRKD2, MERTK, MMP2, GAS6, P2RX1, F10, LYN, LIPA, CIB1, SERPINF2, PPARG, RHOA, F7, PALLD, GNAI2, LOX, FGG, DAB2, PRKAA2, F3, TACR1, VWF, ATP2B4, PIK3CG
